Paper: PMC7935111
Gene lists read by software from the paper's tables and supplementary files (Rummagene). Names were converted to human gene symbols, whatever the organism studied; row order is not kept.

Column: v1.xml-Table_2-Acquired_expanded_somatic_mutations
Genes (13): BCORL1, CBL, DNMT3A, GATA2, IDH1, IDH2, NRAS, PTPN11, SH2B3, STAG2, TET2, TP53, WT1
